Paper: PMC11974450
Gene lists read by software from the paper's tables and supplementary files (Rummagene). Names were converted to human gene symbols, whatever the organism studied; row order is not kept.

Column: ECE3-15-e71216-s006.xlsx-Table_S5-Unnamed_1
Genes (5): F5 ATP5PF F3 F2 F7
